Source: Rummagene, which extracts columns of genes from supplementary tables. Genes are given as human symbols even where the study used another organism, and not in the table's order.

Genes (27): UBE2E2 CDKAL1 VPS26A THADA SLC30A8 APOC1 HNF4A AP3S2 PROX1 HMG20A PLEKHA1 ARAP1 JAZF1 ADCY5 FTO MACF1 NTNG1 TCF7L2 GRB14 MTNR1B KCNQ1 PPARG CDKN2B ST6GAL1 WFS1 HHEX IGF2BP2
Column: 12902_2026_2508_MOESM1_ESM.pdf-11-Unnamed_1

Genes (22): TCF7L2 ARAP1 MTNR1B PPARG GRB14 ST6GAL1 VPS26A WFS1 PLEKHA1 KCNQ1 SLC30A8 UBE2E2 CDKAL1 THADA HMG20A APOC1 ADCY5 HHEX FTO IGF2BP2 JAZF1 CDKN2B
Column: 12902_2026_2508_MOESM1_ESM.pdf-17-Gene

Paper: PMC13779868
